Source: Rummagene, which extracts columns of genes from supplementary tables. Genes are given as human symbols even where the study used another organism, and not in the table's order.

Genes (840): EFHD2, KLK7, ADRB3, HTR2A, ACP5, ANKRD9, PER1, SULF2, CLDN1, TTC12, UNC13B, MUC20, IRF8, TTC36, ALOX15B, AGT, ID3, DNAJB1, GADD45A, ARMCX2, UBE2F, PRRX1, MAP1LC3C, LINGO1, H2AC19, TRA2A, FMO3, RAMP2, ACSM1, IRAG2, ZNF613, OAT, MFAP2, SMAD6, RIPOR3, UQCRB, RHOF, RET, RNF11, CACNA1G, H3-5, PMP22, PTHLH, KDR, SCNN1B, FAM3D, TNFRSF6B, NOS1, C1QB, PLXNB3, TAFA5, CRISP3, COL13A1, RDH11, KCNE3, BLNK, SHISAL2B, LUM, SLC35C1, COTL1, SPNS2, PPP1R14C, LRRTM3, USH1C, ZC3H12A, GXYLT2, TNS4, RGS1, TSPAN1, SLC1A4, GFRA2, LSS, RECK, TLR2, SCAPER, SPINK4, P2RY6, EFCAB7, PAEP, ISG15, PAK6, ABCA3, CHSY1, SH3BP5, KCNJ15, ASNS, TRPV6, SELENOP, TEKT3, KLK1, TGM5, CYB5D2, EGFLAM, MYB, CLDN8, ECM2, PTPRU, PHGDH, AIF1, TFF1, LGALS7, PLAAT3, TGFA, SIX1, SPP2, RAB26, SLC31A2, GPRC5C, TIMM8B, CPXM2, HES5, ARRDC2, RPS27, FZD9, MYBPC1, ADRA2B, IGSF6, ZSCAN12, SLC1A2, MIA, REXO2, IRX4, ID1, H2AC20, MCM10, PEBP4, TCIRG1, BMF, FAT1, ZNF423, TMC5, SLC6A9, RASL11B, GRHL3, TREX1, CDH16, TUBA8, LCAT, FDPS, IPCEF1, MRC2, IGFBP4, QPRT, GABBR2, TIPARP, RAPGEF5, RNF183, ORC3, MFGE8, LBH, EMP1, GPAT4, SLC35B1, DNAJC12, HELLS, RHOBTB1, FUCA1, CALB1, RBMX2, ZMYND15, BICDL1, LGALS4, SELENBP1, NAMPT, RIBC1, RAB18, ITGB6, RBP7, PTGS1, CENPT, GSS, REPS2, ST6GALNAC5, NPM3, IL20RB, PGF, GNB1L, PKD2L1, HSD17B12, CPXM1, SLC34A2, HEBP1, RASD2, NCOA4, INSIG1, OVOL1, NPHP1, NRK, MANSC1, DISP2, MXRA5, RPUSD1, LDLR, FGR, SEC16B, NT5E, TMEM132A, SCARA3, EFHC1, ARMC2, HPSE, HIBADH, ENPP1, KAZALD1, RAB20, CXCL12, COLEC12, ATP2B4, ADAMTS9, TUFT1, DLG4, OSBPL3, EHD3, MYC, CA5A, PNLIPRP2, NRGN, PEMT, TICAM2, GPC4, PKIB, FABP5, OGN, CLU, TMEM53, SPOCK1, GSTM3, HIPK2, DTX4, MAPK13, TRAF5, FABP3, PLCL1, ISLR, EPHB6, ITIH4, CA4, PON3, PLIN2, KREMEN1, RSPO1, PPM1K, SLC5A7, BCAT2, GJA4, SNTA1, ARHGAP19, ACE2, HK2, FABP4, ABCG2, FST, GALNT8, PUS10, PGM2L1, SLC30A2, CHL1, DHCR24, TGFB3, GIPC2, ACTA2, RNASE1, ESR2, BICD1, SESN1, SNTB2, COL3A1, SLC24A3, CLCN5, TECTB, POLR2F, SIL1, ANKH, NANOS1, PDE8B, DHCR7, STX3, CTNS, SPOCK2, DAD1, VIPR1, C4A, TDRD9, CLDN23, CHST8, SPATA3, HHIPL2, ANG, RIMKLA, DUSP7, LDLRAD1, ARL6IP1, MMP9, LDLRAD2, ATP2B2, CHAD, MKX, UPP1, CCDC102B, NTRK3, CYP1B1, BTN2A1, REL, NRAP, RYR1, TRIM46, CHI3L2, GPR39, ALOX15, PCP4, EPDR1, SOX5, TMOD4, SNRPG, TP63, GCAT, SCN5A, ARL4A, GREB1, TFPI2, SLC7A4, IL12RB2, FOLR1, HSPA12A, ROBO1, SIK1, ELF4, RABAC1, FADS1, LOXL4, LIPA, PRICKLE2, LALBA, HACD4, S100A9, CBS, CNTN4, DSE, TMEM120B, TNF, HP, SELENOM, RBPJ, TUBB3, ABCD1, ECHS1, TMEM59L, CNKSR3, WDR5B, TENT5A, KRTCAP2, SCARA5, SLC7A8, ECHDC1, PTGR1, OXCT1, MOB1B, MX2, GBP4, AHCYL2, EPB41L3, TIMD4, LPIN1, HSPA1A, CABYR, JUP, SLC4A5, FAM3B, KHDRBS3, IRX6, IER3, RND1, SLC25A1, RNASE12, RIMS4, MDH1, LYZ, CDH2, PSPH, SQLE, ACSL1, H1-7, PNMT, MSTN, CXCL10, CRABP2, TSPAN13, ANO1, LIPG, LFNG, ENTPD3, CCR4, FN1, IL33R, CYP51A1, MCRIP2, ALG5, FNBP1, FRMPD2, NOTO, GLCCI1, APOD, TAF1D, GALM, LIN7A, PPP1R26, SMPDL3B, BEX5, DCLK1, FBN1, BTBD3, TSPAN11, SERPINB2, HSPA6, LRRC17, CHRM3, A2M, FGF9, DPT, TUBA1C, BNC2, DMPK, SPTSSA, CTNNA3, UCHL1, KRT14, ATP6V1G3, SREBF1, BDH1, SLC7A5, RASSF4, GNG3, GRK4, PPP1R1A, KRTCAP3, ACACA, KCNMA1, KCNA4, ABCC4, MT1A, CACNA1H, TUBA1B, PAIP2B, GFUS, MREG, ASGR1, NPR3, CX3CL1, MCAM, PER2, HPSE2, GALNT2, NDRG4, IER5L, GNLY, ENC1, SLC7A11, CYP2S1, CELF5, IGFBP3, TARS1, DLL1, SDS, GOLGA7B, PFKFB3, ZWINT, STC2, TSKU, MMADHC, VCAN, CD109, CD320, ANGPTL1, CAMTA1, RGS12, WNT5A, FMO1, SYCP3, PRKCA, AR, ARNT2, ANGPTL4, ZNF619, ASCL2, THAP7, ABCA10, OR51E1, SEC61B, ITGB8, SLC14A1, PCK2, RDH16, OLFML3, SYNDIG1, SOX18, ZNF461, PLAG1, SOD2, COL21A1, NEB, COQ8A, SLC30A9, UQCRQ, COQ2, CYSLTR2, FBLN5, FAM107A, PADI2, UHRF1, ADORA3, TRAF3IP3, ATP13A4, GPAM, RUSC2, TLR5, FOSB, PIGA, KANK4, ADAM12, DRC10, CHRD, PABIR2, CCL21, CDKN1C, TBC1D9B, WIPI1, OAS2, CCBE1, IL7R, DMBT1, ESRRG, SCLY, VEGFA, MAMLD1, RAB38, FAM234B, SELENOF, VASN, MRAP2, P2RY14, ADAMTS8, MDK, ATP5MC1, MCFD2, PRLR, CCL2, ASZ1, FREM1, MACC1, TGM3, HMGCS1, EEF1B2, SLC1A5, ZFHX4, PRKCB, DOCK5, ID2, RUNDC1, COX4I2, OSR1, DNAJB4, SLC25A3, CSN1S1, B3GALNT1, PYCR1, ASB11, FZD5, FGFR2, TIMELESS, TNFAIP8, MGLL, SRGAP1, NDUFS4, ACSS1, IL33, SERPINE1, RBP1, ZHX2, ACSF2, SH3GL3, DCHS2, TBX2, LRP2, FGL1, RAB11A, GPM6B, MPPED2, ATP8A2, TMEM171, FOXO1, ZFP1, SLC16A11, CD3G, GP2, DYNC2LI1, FZD1, TAGLN3, ETV6, TMC1, SAMSN1, TPD52, ACOX3, PER3, PDGFRL, DNASE1L3, IGF2, PTPRT, SORCS1, OR2W1, ASB8, SLC46A2, KRT75, HMCN1, CXCL2, DLK1, GPA33, H1-5, TPBG, PPA1, MAK, ALDOC, GATA3, AZGP1, POLR3K, EFNB2, SAMD12, IL1RAP, FGFRL1, COL6A6, CLMP, FAH, MMAB, PRDM6, TM7SF2, PIGK, CKB, SP100, KRT24, NDUFA11, SLC2A1, TRIM7, SMOC2, SPTLC3, LCN2, C2CD4B, DNAH7, CIDEA, SKIL, IGFBP2, PDK4, EXTL1, CSN2, CAPN8, LYPD1, SLITRK6, FGL2, ZBTB16, ALG14, MAX, EFR3B, MMP2, EEF1E1, SOCS1, PWWP2B, DKK2, P2RX6, LCN1, TTC21A, PSAT1, WFDC3, P2RX7, MFSD2A, FBLN1, SEMA3C, TAT, SUSD2, CBLB, TMED4, PLXDC1, S100A8, PAH, GADD45G, SERPINA11, TMEM177, PDZK1IP1, CES2, SRGAP3, MANSC4, SERPINF1, LRRC8C, LCNL1, THY1, THSD1, LAMA1, NSDHL, DOCK7, DBT, MTHFD2, MT2A, MX1, ABI3BP, SVOPL, SHANK2, TMEM233, MSMO1, CMAS, FCAMR, HSD17B7, CRLF1, ELAPOR1, CAD, MVD, FGD6, CYB5B, PI16, GCHFR, FASN, SLCO2B1, ICAM1, GSDMB, NOS1AP, ABAT, AFF2, PGR, SNCA, LPL, IL1RN, IDI1, THRSP, IDO1, PLXNA4, PMAIP1, IRS1, ISCA2, CTSO, NPC2, ANKRD1, CCDC60, FOXF1, ISOC2, EGR1, ZNF280B, FGD2, KLHL31, BACE2, RNASE4, CD59, BEST3, IL32, MYO16, ZNF366, RXRA, ZNF462, PTGES, SERP1, MPV17L2, RPL36, PROKR1, S100A12, RBM20, ALDH1L2, PKDCC, ADCY5, POLD2, COL9A1, TAF9, SLIT3, IGFBP6, ARHGAP24, NDUFC1, SCNN1G, NMB, PHYHIPL, FGFR3, SLFNL1, BMP4, PLA2G3, ROR2, BGN, SERPINF2, ACSS2, SLC20A2, BCL2L15, SLC27A6, MLLT3, AKR1C4, ZNF713, PLEKHA2, ATP10D, ESPNL, PDE3B, SIK2, SLC5A6, CHDH, LIPT2, GPR146, KIT, GDF15, CD207, HBB, UBD, CCDC80, MID1IP1, TMEM25, FBP1, CRTAC1, MELTF, SFRP4, KCNQ4, SERINC1, PROM1, IGF1, ABHD12B, SLC39A8, GDF10, TRIM9, MOSPD1, AOX1, NEFH, SUPT3H, RAB11FIP5, LYPD5, KRT15, FBP2, GNAT1, GBP5, MST1R, ORMDL3, APOLD1, PKIG, STRA6, ZFP36, MFAP5, TMCC3, DGKI, LPO, CD36, PTGDS, SLC13A2, ARHGAP26
Column: 41598_2018_24727_MOESM1_ESM.xlsx-Table_S3g-Table_S3g_DE_genes
Caption: per million (CPM) in at least three libraries (known miRNA profile listed in Table **S3a**)  Table 3

Genes (813): FAAP24, BMF, PHGDH, CIDEA, SFRP4, PTGR1, C1orf122, CD36, NDUFC1, RBP1, ID3, RND1, LRP2, IRX6, CHAD, DPT, TMCC3, P2RY6, EPHB2, EGFLAM, RAB38, PKD2L1, MFSD2A, TGFB3, DAD1, MAP1LC3C, SLC23A2, LRRC8C, STC2, LCN2, ATP6V1G1, CCL21, IGFBP7, SNTB1, RASD2, SCNN1G, SUSD2, SNTA1, PTHLH, SGTB, ALDOC, NDRG4, CELF5, AIF1L, SCARA3, TENT5C, RAB26, CHST8, GP2, KCNJ15, RPS27A, HIPK2, ASNS, NDUFS4, CLEC4E, RAB20, ASB8, SUPT3H, SLC20A2, TPD52, TMED9, GSTO1, SLITRK6, SRGAP3, ATP13A4, MID1IP1, MOB1B, TICAM2, DCHS2, GCAT, HELLS, MSTN, LCAT, HLA-DRB5, RNASE4, SESN1, HTR2A, H3-3B, CXCL10, CSN2, ACSM1, RAB11A, ATP10D, CPXM1, SRGAP1, PTPRU, CCDC80, PDK4, CD3G, PPP1R26, ASGR1, KCNE3, ANG, IGF1, MPPED1, FAM234B, SKIL, ISG15, GXYLT2, GDF15, MPO, IRS1, PLAG1, LGALS4, HP, C2orf80, TIMELESS, KLK3, GRHL3, GALM, TIPARP, ATP2B2, GPC4, FABP4, SLC14A2, CRISP3, TSKU, H2AC8, SPOCK1, SLC7A11, CTSH, SERPINB2, REL, BMP4, ABCD2, SIK1, ZNF280B, S100A9, LUM, DNAJB1, P2RX7, PPM1K, CHRD, CCBE1, SMAD7, USH1C, QPRT, MAK, TAGLN3, CTNNA3, TMEM120B, THRSP, KRTCAP2, SLFNL1, ENPP1, ARNT2, PPP1R1A, MX2, TIMD4, C16orf89, FRMPD2, PDE8B, FDPS, SLC6A9, HHIPL2, BNC2, SLC27A6, TFF1, PROKR1, PTPRT, SPOCK2, CHDH, LDLRAD1, TAF1D, GJA4, IRF8, FADS1, TRAF5, FMO1, OLFML3, ESRRG, PGM2L1, PAK6, NPHP1, FBP2, IQCN, DKK2, RNASE1, ADCY5, SERP1, ZNF713, TRA2A, SCAPER, AOX1, IER5L, ARRDC2, PLA2G3, ABAT, GPR146, TPSAB1, PROM1, EHD3, ECM2, CRTAC1, PIGA, RXRA, HPSE2, RBMX2, MFAP5, ANKRD26, HMCN1, MCM10, C2CD4B, ALG5, CLCN4, ST6GALNAC5, TUBA1C, CMAS, HK2, CRLF1, TUBB2B, MAGEB4, EEF1B2, APOLD1, NEB, TLR2, OAT, IPCEF1, SLCO2B1, ARMC2, PRKCB, SELENBP1, TUBA1B, PDZK1IP1, IL33, GFUS, NOS1, TREX1, EXTL1, ROR2, TMEM59L, IL1RAP, EPB41L3, SQLE, MMP2, AGT, ZNF613, IL32, DTX4, ANGPTL1, MAX, RECK, KHDRBS2, RBPJ, CLU, DMPK, GPM6B, FAM151A, MX1, RNF11, CACNA1H, PLEKHA1, GREB1, GATA3, SPTSSA, ATP8B2, ABI3BP, EGR1, STX3, FBLN1, TSPAN13, SLC5A7, ISLR, PEBP4, SOCS1, MPV17L2, TSPAN1, SNCA, PSPH, SLC35B1, LINGO1, COXFA4L3, SNRPG, TMEM177, H1-5, FABP5, PLIN3, NOTO, DCXR, CXCL12, ANGPTL4, NPM3, SNORC, ITGB8, ZWINT, LYZ, PKIB, FOXF1, LDLRAD2, GABBR2, CLNK, CHRM3, CD46, BTBD3, ACP5, RAB18, LAMA1, LIN7A, KRT24, ALOX15, SLC25A4, SEC61B, MYBPC1, OVOL1, GSTM3, TARS1, NOS1AP, MCAM, SAA4, ALG14, ISOC2, RGS1, ADRB3, ISCA2, NPR3, TMEM132A, GBP4, EPDR1, RIPOR3, FAM107A, MDK, TNS4, KIT, PAH, ARHGAP26, P2RY14, PUS10, PDE3A, MANSC4, MASP2, CYB5D2, PWWP2B, H1-7, MLLT3, ANKH, SLC4A5, OR2W3, IDO1, NRK, GNAT1, ESR1, SLC2A1, KREMEN1, POLR3K, HNRNPA1L2, TP63, ARMC10, UCHL1, THY1, SERINC3, GADD45G, FUCA1, ACTA2, IL12RB2, FAM3D, CALB1, ZBTB16, FAT1, MYB, RSPO3, PADI1, ELF4, WDR5B, GRK5, SAMD12, PLXNB1, PLAAT3, SP100, ACOX3, TLR5, SLC34A2, SHANK1, ICAM1, SULF2, ETV6, PON1, CYSLTR2, FGR, TGM5, PAEP, ARHGAP19, FGFRL1, GOLGA7B, FAH, PRLR, ATP2B4, CTNNB1, MAPK12, OAS2, PI16, UQCRB, BICD2, LRP8, ACSS1, NANOS1, DUSP11, ATP5MC1, FST, SLC24A3, TMC5, ZNF366, IDI1, MIA, OR51E1, CNKSR3, SELENOM, ELSPBP1, UNC13B, PEMT, FBN1, CX3CL1, ID2, TSPAN11, HMGCS1, GIPC2, COQ8A, MANSC1, LDLR, RIMS4, CES2, HSPA12B, LCN1, CCR4, SLC46A2, FOXO1, LCNL1, DNAJB5, SERPINE1, ZFHX4, SPINK4, GLCCI1, MFAP2, REXO2, CNTN4, ESPNL, C15orf61, ABCC4, CD59, DLL1, SLC16A11, COL6A6, CA5A, SLC7A4, FGD6, SLC7A5, PYCR1, ANKRD9, GALNT2, KRT15, COX4I1, CDH2, BICDL1, CAMTA1, SORCS1, BEX3, SERPINA11, RDH12, TMC1, KDR, GBP5, MREG, CSN1S1, SCNN1B, ACACA, TPBG, TUBA8, MYC, MFGE8, GPAT4, PSAT1, TNFAIP8, VEGFA, C1QB, LSS, FZD10, A2M, PER1, GBP1, PTGS1, NT5E, CYB5B, POLD2, CLMP, ADAMTS20, SLC13A5, UBE2M, ZHX2, SCN5A, RAB11FIP5, FREM1, KCNQ4, IGF2, ARL4A, HBB, DHCR24, TMOD4, CXCL2, UQCRQ, DCLK1, PHYHIPL, FOSB, CCDC60, COL3A1, ZFP1, FN1, LPL, CLDN1, FGL1, TUFT1, VCAN, IGFBP3, OR10AD1, CYP2A13, CBS, PRDM6, CBLB, DOCK7, APOL2, SHISAL2B, FNBP1, ZNF619, GBP2, FAM3B, DYNC2LI1, ADAM12, FZD1, EFCAB7, LBH, ZNF461, RPUSD1, BCL2L15, AZGP1, MOSPD1, BCAT2, SLC31A2, TNFRSF6B, AFF3, ENC1, SLC35C1, SLC1A2, IL20RB, MSMO1, LIPG, SEMA3C, SDR42E1, TDRD9, TRAF3IP3, GPAM, TCIRG1, IRAG2, CCR1, DHCR7, BMERB1, PLXDC1, ABCA10, PAIP2B, POLR2F, PIGK, ASB11, PGF, WFDC3, SVOPL, LCN9, S100P, CCDC102B, SYCP3, SLC7A8, ZG16B, KANK4, GCHFR, GSS, RASL11B, PCK2, LASP1, CHSY1, IL7R, FCAMR, CDH16, SAMSN1, CACNA1G, MELTF, COL22A1, TNFSF15, DCN, CD109, DBT, PRRX1, LIPT2, BDH1, CCL2, LBR, ZSCAN2, CRABP2, RNF183, COLEC12, ALDH3B2, TEKT3, ADGRV1, TGM3, GSDMB, MT2A, P2RX6, MTHFD2, FABP3, LPIN1, CAD, CYP1B1, HEBP1, PMP22, EFR3B, OSBPL3, LRRC17, IL33R, IGFBP6, ECHS1, LOXL4, ACSL1, NNMT, DEPP1, CYP2S1, BTN2A2, ACSS2, DSE, ZC3H12A, COL9A1, CTNS, PLCL1, SELENOF, FOLR1, ENTPD3, MMP9, IRX4, GPRC5C, NMB, BEST3, BMP3, GPA33, TMEM171, RASSF4, MVD, SH3BP5, ADRA2B, HSD17B7, GFRA2, COQ2, COL13A1, DLG4, ACSF2, MRAP2, RBM20, CENPT, LYPD1, ITGB6, EFNB2, ECHDC1, RUNDC1, RAMP2, FZD5, IL1RN, KRT14, MMADHC, SPTLC3, LGALS7B, HIBADH, B3GALNT1, STRA6, PDGFRL, GALNT8, ZNF462, RPL22L1, WIPI1, RHOBTB2, ARL6IP1, ID1, NPC2, SERPINF1, RHOF, PKIG, MUC20, STUM, S100A12, SPATA46, KRT75, ABCA3, FMO3, NRAP, DRC10, C3, AR, ANKRD1, LIPA, SDS, FBLN5, ITIH4, PFKFB3, SLC39A8, NDUFA11, MGLL, CLDN8, RIMKLA, TMEM233, SCLY, PER2, RUSC2, GNB1L, DISP2, FAHD1, HACD4, LALBA, PRG3, RPL36, SLC25A3, AKR1D1, PTGES, KCNMA1, DNASE1L3, AHCYL2, SERPINF2, VASN, MACC1, SMPDL3B, ASCL2, INSIG1, MKX, ADORA3, MDH1, TBX2, MST1R, SH3GL2, ABHD12B, FBP1, CDKN1C, TAT, FGL2, FGD2, TMEM53, MCFD2, HSPA6, RNASE12, CHI3L2, CLDN23, UPP1, SLC30A2, TBC1D9B, NAMPT, MT1E, LCN15, ANO1, DOCK5, ABCG2, PRICKLE2, TFPI2, EFHC1, RGS12, SIK2, GNG3, ASZ1, CA4, SIX1, VIPR1, APOD, MCRIP2, WNT5A, ALOX15B, ACE2, PLXNA4, PPA1, H2AC17, MXRA5, MRC2, ELAPOR1, TECTB, CAPN8, SLC1A5, LRRTM3, KRTCAP3, ARHGAP24, GADD45A, NEFH, SREBF1, PLA2G2D, HSD17B6, SPP2, THSD1, TRIM36, DNAJC12, EMP1, OGN, KCNA4, KLHL31, CPXM2, CYP51A1, SEC16B, SLC30A9, ORMDL3, TRPV4, KLK7, OSR1, TIMM8B, TTC21A, ADAMTS8, RAPGEF5, IGSF6, TRIM7, IGFBP4, EEF1E1, ATP8A2, SLC5A12, DNAH7, SMOC2, DMBT1, SPNS2, FGFR1
Column: 41598_2018_24727_MOESM1_ESM.xlsx-Table_S3g-Unnamed_8
Caption: per million (CPM) in at least three libraries (known miRNA profile listed in Table **S3a**)  Table 3

Paper: PMC5908868
